Paper: PMC5620008
Source: Rummagene, which extracts columns of genes from supplementary tables. Genes are given as human symbols even where the study used another organism, and not in the table's order.

Column: ganc-08-628.nxml--mRNA_co-expression_MET_vs
Caption: To investigate the association of c-Met with CSC markers such as ALDH**1**  Correlation analysis between c-Met with cancer stem cell or undifferentiated markers in all stage, stage 0, I, II and stage III, IV of breast tumorsPearson's CorrelationALDH1A1ALDH1A3CD44CD133KLF4MYCNANOGNOTCH1NOTCH3OCT4SOX2STAT3BMI1
Genes (13): PROM1 NOTCH3 SOX2 STAT3 BMI1 ALDH1A3 CD44 KLF4 NANOG ALDH1A1 NOTCH1 MYC POU5F1
